Source: Rummagene, which extracts columns of genes from supplementary tables. Genes are given as human symbols even where the study used another organism, and not in the table's order.

Genes (629): CHMP2A, TUBB, SLC35B2, MAP1S, IFFO1, MMP25, DCAF15, AMELX, KREMEN2, LOXL3, FPGS, ZNF385A, LHB, CEMP1, NTN3, TACC3, RBM14, C20orf204, ZG16, TRMO, CPLX3, BCL3, FBXL18, DIAPH1, ASB16, ZNF358, CSK, AGFG2, RUVBL2, RTBDN, PRR19, MYO1F, FAM89B, ECH1, LAPTM5, HAUS8, KLF16, THOC6, CYB5D1, VHL, KHDC4, CCNL1, SLC38A3, PPP1R15B, MFNG, RFX1, PRSS8, DBNL, BACC1, RELA, PPP1R9B, RPS8, CEACAM16, CCS, DDIT3, IFNL1, SH2D4B, SIRT2, SCAMP4, AP3D1, FUS, MNT, MCL1, CLN3, PBXIP1, MED26, SAMD14, TRIM55, TMUB2, CD93, CLDN6, ADAM15, ABAT, PKMYT1, CELA2A, FIBP, CRAT, B9D2, AKAP13, CIC, CFL1, DUSP1, ATP6V1G2, LRFN3, TMC4, IFI6, PFN1, EHBP1L1, ZBTB7B, NFKBIA, AHDC1, AARS2, SPATA2L, DHX16, STK10, LIPC, DUSP6, VWA7, IRGC, CIRBP, STX10, MIDN, LSM4, GPR137, SHC1, ALOX12, RNF157, FHOD1, CCIN, PLIN4, C16orf54, ATXN7L3, NACC1, DENND4B, PRRC2A, ZNF367, HIVEP3, MSH5, PRSS3, KLF10, LSM10, LRRC25, SIPA1, SSBP4, ITGA5, TNFRSF12A, EFCAB9, PLEKHA6, FMNL1, VWF, HEMGN, CLPSL1, VSIG10L, PAQR4, PDE4C, CDK9, E2F4, GET3, BCKDHA, SLC39A1, APOBR, VPS37C, COTL1, GATAD2B, DHDH, NUDT22, ELMO3, SLC35D2, LST1, MAP7D1, GJD3, LSMEM2, TYROBP, GYS1, PPIF, UTF1, FBXO24, KDM6B, RNF216, SETD1B, KLHDC9, IL27, MTA2, IQGAP1, TGFBR1, GP1BA, CYP1A2, HSD17B14, ARHGAP6, TMEM129, KCNK4, SGCA, MCOLN1, AMPD3, BTBD19, TMEM88, ABHD17A, JUNB, CNOT3, CHERP, INCA1, PFDN2, POLM, IFRD2, PLEKHG4, PPP1R14B, PGAM2, LRTM2, MRPL51, KCNN4, TMEM208, RLN3, FOSL1, CTSW, BHLHE40, PGA3, LGALS4, VAV1, ABHD16A, GNAT2, FLNA, FOSL2, IRAG1, ARL8B, STK11, AKAP8, IER5L, MTSS1, KCNK7, ENSA, MYBPC3, POLR3GL, TMEM145, NIT1, COL1A1, PKN1, NQO2, F11R, CTNNB1, TMEM151B, ZC3H7A, SSTR3, NCR3, RBM8A, ACTR3, UNC13A, CAMTA2, ZFAND5, EFEMP2, RELL2, FAM181A, NFKBID, VPS9D1, SH3BGRL3, DENND3, RHOA, AMPD2, PRSS53, DQX1, EFHD2, PNPLA6, VEGFB, ZNF774, BEST2, DRC5, DNAJC4, PTAFR, DCST2, C17orf107, LMAN1L, DBN1, ACTB, KIF5A, GALNTL5, NICN1, MBD6, ATP6V0C, PEDS1-UBE2V1, VKORC1, ARHGAP9, PRR7, SLC6A6, TOR2A, CBARP, SDCBP2, STK40, HDAC3, FSCN1, CYTH4, MOSPD3, TSEN34, TUBGCP2, CFAP45, RPL10, RINL, MBOAT7, RTN2, TOP3B, GLIPR2, FCHO1, TLX2, ZNF526, SPOP, ZNF296, CSNK1G2, TRIM28, PFN3, AK2, TXNIP, NLRP12, MZF1, TRAPPC3, LTB, DDX39A, FLAD1, NUPR1, MAP2K3, SLC25A11, NFKBIE, CTRC, DCTN2, KAT8, CEBPB, SAXO5, ARMC12, IQCN, EMD, BAD, TULP2, TRPT1, CYP1A1, PRDX5, NFKBIB, MATN1, NCAPD2, TRIR, ZNF592, SEC11A, KIRREL2, CD52, KIF1C, ARPC1B, CHD3, COL8A2, ADAMTS10, ETFB, IRAK2, SAPCD1, RARA, GEMIN7, RBPJ, TSPAN14, RELT, MUS81, TGFB1, OPRL1, TMEM91, CLDN9, ASB2, CARD10, IDH2, LKAAEAR1, NRM, DOK3, JUND, TRIM8, TRMT112, CKS1B, ZNF511, RNF19B, DDX41, LY6G6C, NPHS1, PCOLCE, EVA1B, RAB11FIP1, PPFIA1, SEMA3B, CDC6, QRICH2, MOB3A, NUCB1, PYGO2, GDF15, AMT, LILRB3, PPM1N, NANOS3, ESRRA, TNF, ABR, ERF, GPR84, GNMT, FTL, UBXN11, LYL1, TUT1, CD9, NPBWR2, LTA, ADAT3, SLAMF9, SLC35B1, FAM174C, RXFP4, MYH9, ZNRD2, TRMT1, PCNX3, CAMSAP3, KLF13, SEMA6B, PDLIM7, SOX18, ZBTB45, AHNAK, SUFU, IGSF9, IFFO2, PRKCG, MYEOV, MYADM, PRKAG2, AUP1, PRSS36, MDC1, HABP4, FXYD2, SSR2, MED29, PAF1, CCDC87, EXOSC5, GSK3A, DCST1, RASSF2, SAP25, CACNA2D4, LRG1, TSC22D3, METTL22, SLC27A5, EEF1G, FKBP2, RUNX1, PLCB3, GMFG, CCDC85B, CCDC197, LFNG, COL15A1, LRFN1, CLDND2, CNPY3, ADAM8, SLC9A5, ENO1, ADCY7, RBM4, SLC35E1, SLC29A1, GSTM2, RPS9, RPL7L1, RGS19, USF1, SLC16A13, CHRNE, PDPK1, CCDC97, CDK10, RPS6KA1, MAST1, OGDH, LENEP, TCEA2, UBTF, PPM1F, ZFP36, ISYNA1, LETM2, POC1A, LDLR, BRF2, APLP1, PLK3, CBLC, PEX6, IQCE, FKBP5, SIGLEC10, THBD, DOK1, PDAP1, DNASE1L1, ARHGAP31, RBM14-RBM4, KLF9, NOP2, LIM2, ZNF558, SPAG7, RIPK1, TCTA, ALDH4A1, PRMT2IP, ANKRD34A, NECTIN4, BICDL2, PTCH2, FGR, RIPOR2, SH2D3C, AMDHD2, CACNG7, CTSF, PEX39, TK2, SMG9, GNAI2, DEDD2, GRK6, GAPDH, PLEKHG2, NAA38, DOT1L, PSMC3, BAX, SAMD4B, ARAP1, RAC2, SLC16A11, LY6G6F, F12, UBE2R2, STK24, CLIC1, SPDYE1, IZUMO4, AIF1, MYO9B, DSCAML1, CREB3L4, EEF1A1, SSTR4, CRTC2, CKLF, SLBP, HNRNPL, VENTX, DYNLT4, ARHGEF2, MCCD1, RFX2, TBC1D24, MTHFS, PRDX2, ZSWIM4, RPS16, PREX1, PLIN5, LRCH4, IQSEC1, ZNF710, ARHGAP30, UBE2M, SUPT5H, IRF1, REXO1, MAP3K11, TSTD1, RHOF, BCKDK, PTCRA, MPIG6B, MKNK2, LYVE1, DDAH2, MEGF8, GNAT1, MAPK1, PISD, BUD31, FLI1, GSTM4, C6orf136, FAM53A, CEP85, NKG7, KLHL36, CATSPERZ, LYPD5, LY6G5C, PLEKHA4, IER2, BRAT1, SNX32, HTRA2, EFNA2, ULK3, ENO3, ZBTB7A, BCL6B, SPATA32, PODNL1, HOOK2, HJV, ITGAX, IL27RA, SLC34A1, RNASEK, SLC39A13, LIX1L, C1QTNF6, PPP1R18, UBALD2, HSP90AB1, PPP1R15A, SPI1, FCHSD1, LENG1, BPHL, PCGF1, HCFC1R1, NAGK, LY6G6D, SH2D3A, NATD1, FOSB, HCST, KIF22, CMTM1, ITGAD, BEST4, ATP5F1D, RNF167, PAFAH1B3, EFNA4, NSD3, PTPA, CLTA, NFKBIL1, ZNF276, VASP, TAGLN2, RNASEH2A, VOPP1, MBD3L1
Column: advancesADV2020003737-suppl5.xlsx-PCORR_HIGH_GENES-Unnamed_2
Caption: Click here for additional data file

Genes (634): AMPD3, TK2, NPBWR2, PRR7, KAT8, PTPA, TRAPPC3, FAM174C, DHDH, SOX18, ISYNA1, FAM181A, VSIG10L, HSD17B14, MOSPD3, NLRP12, AMDHD2, SPATA2L, MYO1F, IZUMO4, LY6G6D, RUNX1, PODNL1, RFX2, AGFG2, DDX39A, CYTH4, KIF1C, MKNK2, MBOAT7, CAMTA2, PLEKHA6, RHOA, CDK9, NCAPD2, ECH1, AMPD2, ADGRE5, TRIM28, ZNF710, LTA, PCGF1, BACC1, KLHL36, LRRC25, PSMC3, FAM89B, SUFU, CTRC, PLIN5, ARL8B, CDC6, RELL2, FTL, IER2, NAGK, RNASEH2A, ATP6V1G2, SLC6A6, PDE4C, PPP1R14B, VPS37C, NFKBIB, C1QTNF6, SLC9A5, TMEM151B, MYADM, BAX, MDC1, PFN1, LRFN3, IQSEC1, VOPP1, LDLR, LIPC, PCNX3, ADAT3, FMNL1, HCFC1R1, ITGAD, DBNL, KIF5A, GJD3, UBE2R2, VENTX, PTCH2, DENND3, MATN1, ARHGAP30, SAMD4B, GRK6, LILRB3, TMEM129, CREB3L4, MARS1, NAA38, E2F4, MBD3L1, DYNLT4, PGA3, RFX1, IQGAP1, SPATA32, DOT1L, LENEP, PISD, SLC35B1, FLAD1, RNF19B, DEDD2, ACTB, TUBB, ZNF526, ADAM8, ESRRA, SEC11A, TRMO, CRAT, CLDND2, FIBP, LSM10, FSCN1, VKORC1, PRKCG, UBALD2, FKBP5, KLF10, ARAP1, CHD3, DDX41, RNASEK, BPHL, C6orf136, CCNL1, CAMSAP3, ABAT, KLF9, ENO3, CYP1A2, BCL6B, PPIF, PPP1R15B, VPS9D1, INCA1, PKMYT1, PLEKHA4, HABP4, EFCAB9, JUNB, LY6G5C, NFKBIE, CATSPERZ, USF1, CNOT3, ARPC1B, TGFB1, ANKRD34A, CLN3, TLX2, CCDC85B, TGFBR1, IER5L, STK40, TSPAN14, KDM6B, FAM53A, EEF1A1, PPFIA1, MYEOV, ZNF276, LSMEM2, MEGF8, MAPK1, ZC3H7A, TBC1D24, MSH5, GP1BA, MCCD1, NUCB1, SMG9, LRG1, ABHD17A, LYL1, RAC2, SNX32, DDAH2, ARHGAP9, IFI6, ALOX12, DDX39B, CIC, PPM1N, RARA, GALNTL5, SPDYE1, SSTR3, MUS81, IFRD2, CCS, TRIM8, MTSS1, PRDX2, AKAP8, SLC35B2, AP3D1, DSCAML1, FOSB, CEP85, ZNRD2, SSR2, PFN3, STK11, DENND4B, LHB, CFAP45, KHDC4, CEBPB, C16orf54, EXOSC5, PLK3, NFKBIL1, LIM2, DUSP1, NATD1, SAP25, THOC6, RBM14, VWA7, SH2D3C, RGS19, SEMA6B, NIT1, IFFO2, C2, IFFO1, PAQR4, CTSW, SLAMF9, EMD, ZBTB7B, PAF1, SUPT5H, HEMGN, PKN1, PRRC2A, SGCA, CLTA, ADCY7, LMAN1L, TRMT112, TMC4, AIF1, KLF13, EFEMP2, TMEM88, IFNL1, C17orf107, FCHSD1, FOSL2, HIVEP3, TACC3, TNF, AARS2, GEMIN7, FGR, ZG16, PLEKHG2, COL1A1, MED29, NKG7, PLIN4, STK24, SH3BGRL3, JUND, ARMC12, ARHGEF2, ENO1, TSEN34, PREX1, HDAC3, COL8A2, TMEM208, AMELX, MAP3K11, TOP3B, CHMP2A, HNRNPL, GREP1, FPGS, TUT1, PDPK1, GPR137, CCDC97, NUPR1, SPAG7, BHLHE40, CARD10, BRAT1, ARHGAP6, TYROBP, SETD1B, OPRL1, CDK10, CBARP, ATP5F1D, ZNF358, NPHS1, MCOLN1, CIRBP, MYO9B, GATAD2B, PGAM2, RPS9, CCDC197, PPP1R9B, HTRA2, MAST1, RXFP4, ACTR3, GNMT, GDF15, GSTM2, GAPDH, METTL22, BUD31, TAGLN2, ELMO3, RNF216, LRCH4, ATXN7L3, BICDL2, SAPCD1, ZNF558, TNFRSF12A, DUSP6, CNPY3, STX10, CLPSL1, MNT, HAUS8, HJV, MTHFS, UBTF, RBM4, MMP25, CEACAM16, ZBTB7A, MOB3A, FLI1, ASB16, F11R, LRTM2, KCNK4, LYVE1, RBM8A, SDCBP2, TMEM91, ZFAND5, CD9, UTF1, SEMA3B, SAMD14, CEMP1, CCDC87, TOR2A, MRPL51, PYGO2, GNAT1, AKAP13, IRGC, FXYD2, CELA2A, EFHD2, KREMEN2, IRF1, TMUB2, PPM1F, TRIM55, RIPK1, CMTM1, EFNA4, SLC38A3, FCHO1, CYP1A1, TCTA, PRSS36, OGDH, PRDX5, TCEA2, EFNA2, CSK, EEF1G, GPR84, CTNNB1, LRFN1, PPP1R18, REXO1, CACNG7, NFKBID, UNC13A, CCIN, LIX1L, IL27RA, CACNA2D4, CLDN6, LAPTM5, RINL, PTCRA, TSTD1, CPLX3, VEGFB, APOBR, RLN3, FBXL18, MAP2K3, SLC16A13, ZNF774, PFDN2, BRF2, SLC35D2, ZNF296, ZFP36, SLBP, IRAK2, ENSA, GMFG, POLR3GL, KCNN4, TUBGCP2, AUP1, IRAG1, RPS16, GSK3A, PEX39, MYH9, MIDN, DBN1, NICN1, DIAPH1, NUDT22, RTBDN, RAB11FIP1, GNAI2, RPS6KA1, CKS1B, GYS1, FUS, CLIC1, TXNIP, RBM14-RBM4, GSTM4, AMT, VHL, CHRNE, DCAF15, SIRT2, PTAFR, MYBPC3, LKAAEAR1, MAP7D1, SCAMP4, DCTN2, VWF, DQX1, LETM2, DNASE1L1, GLIPR2, COTL1, NANOS3, DRC5, MBD6, SLC39A1, SLC29A1, TMEM145, MED26, ADAM15, SPI1, AHNAK, LENG1, PRR19, B9D2, DCST2, BEST2, SLC16A11, MPIG6B, RASSF2, RPS8, SIPA1, LTB, RHOF, DOK1, PDAP1, RPL10, DHX16, CLPSL2, CTSF, BCL3, TRMT1, SH2D4B, SLC34A1, SPOP, NRM, ITGAX, CKLF, IL27, NACC1, MTA2, VASP, RPL7L1, ATP6V0C, KCNK7, ADAMTS10, LY6G6F, PRSS8, LOXL3, BAD, FLNA, POLM, CD52, LYPD5, CRTC2, PRSS3, RELA, LY6G6C, VAV1, MFNG, SLC39A13, TRIR, SLC35E1, NOP2, BCKDK, SIGLEC10, TSC22D3, SLC27A5, PCOLCE, PEX6, AK2, IQCN, MCL1, PBXIP1, IGSF9, ASB2, RELT, SAXO5, SLC25A11, DNAJC4, RNF157, LSM4, BTBD19, SHC1, FHOD1, GNAT2, AHDC1, EVA1B, PPP1R15A, HOOK2, KLF16, APLP1, PEDS1-UBE2V1, CYB5D1, F12, UBE2M, MAP1S, RBPJ, ABHD16A, LFNG, C19orf84, PRSS53, LST1, IDH2, DDIT3, PNPLA6, GET3, CD93, ABR, HCST, DOK3, KLHDC9, CLDN9, PRKAG2, PRMT2IP, ITGA5, NCR3, LGALS4, STK10, NTN3, TRPT1, SH2D3A, THBD, RTN2, CFL1, KIF22, UBXN11, CHERP, ZNF511, BCKDHA, ZNF592, DCST1, POC1A, NQO2, FKBP2, BEST4, PLCB3, RNF167, QRICH2, ZNF385A, PAFAH1B3, COL15A1, FOSL1, SSTR4, ZSWIM4, KIRREL2, NSD3, RIPOR2, CSNK1G2, NFKBIA, MZF1, HSP90AB1, ZNF367, NECTIN4, ALDH4A1, ARHGAP31, ERF, IQCE, C20orf204, ETFB, TULP2, PDLIM7, EHBP1L1, SSBP4, ZBTB45, RUVBL2, FBXO24, CBLC
Column: advancesADV2020003737-suppl5.xlsx-MSigDB_PCORR_HIGH-Unnamed_1
Caption: Click here for additional data file

Genes (237): SPTBN1, THUMPD1, COL24A1, LIG3, GJA1, TTC27, HOMER2, RALA, NCK1, TRIP4, HAAO, XG, SRSF12, BABAM2, MYB, SRD5A3, TRIO, TCF4, AP2B1, RNASEH2B, NLK, ZNF608, FLT3, DFFA, NAA16, NEUROD4, SLC25A19, AGR3, NDST3, VAV3, PCLAF, SUDS3, KCNJ6, HOXA3, DNAH14, CREB3L2, CD47, INPP4B, MOB1B, HOXA5, CENPU, SUCNR1, PDGFC, CYREN, SCHIP1, SH2D7, CDADC1, SLITRK1, RNF138, GFI1, ANKS1A, AFG1L, ST3GAL3, GUCY1A1, PRKRA, NEGR1, SKA3, NUCB2, FNIP1, PSMD6, GOLPH3, TBC1D15, PHIP, RASGRP3, BCL11A, CDK6, ANKRD28, DPH5, PPP6R3, MSRB3, DUSP10, AHI1, GPRIN3, FGFBP3, YAE1, MAP3K1, CPLANE1, CCT6B, METTL2B, CASP12, PJVK, MAMDC2, MRPL57, ARID1B, PTEN, ANKFN1, NRXN3, HOXA2, IQGAP2, HOXA11, AFF1, MACROH2A1, SMYD3, TAOK3, MSI2, SLC14A1, HOXA10, BCR, RNLS, EDEM1, GLMN, UBASH3B, SNX10, ACSM3, RUNX1, FAM133B, VMP1, RTL3, CLEC2B, MLNR, NAA11, AGMO, IMPDH1, ITGA6, MFSD6, PEX14, HOXA9, BIRC6, PCNX1, GPR174, CLNK, TOGARAM2, RAB10, RAPGEF6, HILPDA, PEX12, ATXN7, INPP5F, CTBP1, LDHD, UEVLD, TBC1D2B, TCP11, SAXO6, ARSB, INO80D, HIVEP2, ERG, BCL2, TMEM212, TRPS1, CHMP6, S1PR1, ST8SIA4, TNPO1, IL12A, RELL1, NEK10, HNRNPA3, TPSAB1, CYSLTR2, TFEC, PIK3R1, RUNX2, PRIMPOL, FNBP1, SPART, WT1, RPAP2, TMEM140, SPON2, SLC14A2, PLD1, SLC35G2, DCK, CD96, KLRF2, PLCB1, HGF, PTPN14, FTO, LBR, KCNJ15, CASP3, RAB21, C9orf85, FOXJ3, SELL, TENT5A, CD99, IGF2BP2, WDR91, AKNAD1, IQCJ-SCHIP1, RPTOR, TPSB2, ARHGAP15, ZNRF1, ITPRID2, PAN3, TPSG1, RNF24, HOXA13, BTAF1, FNDC3A, CCNA1, MAP7, FLRT2, MBL2, MEF2C, RBKS, SLC39A10, SSBP2, DLEU7, HOXA4, IKZF2, ZNF830, F2RL2, PROM1, HOXA6, SV2C, DENND1B, CNTRL, ABHD17B, TSLIG3A, TESPA1, MAP3K5, GPSM2, POLR1F, RNF125, GRB2, PPP2R5C, FRY, SELE, RGS18, SKAP2, SPTY2D1, PDE8A, SLX4IP, HOXA7, PNRC1, TPSD1, COL14A1, TCF12, SLFN14, KLRF1, C1orf21
Column: advancesADV2020003737-suppl5.xlsx-PCORR_LOW_GENES-Unnamed_2
Caption: Click here for additional data file

Genes (240): NUCB2, CD99, HOXA4, TAOK3, SUCNR1, EDEM1, SELL, NEK10, ANKS1A, NLK, SKAP2, ITGA6, THUMPD1, PRKRA, BABAM2, SKA3, DPH5, TCF12, IQGAP2, SMYD3, SSBP2, MSRB3, DFFA, SNX10, PCNX1, LIG3, RAB10, PTPN14, COL24A1, C3orf80, TMEM212, RPAP2, FOXJ3, PHIP, PJVK, DLEU7, COL14A1, LDHD, BCR, PPP2R5C, DUSP10, SPTY2D1, ZNF608, WDR91, IKZF2, C2, HOXA7, MEF2C, YAE1, ABHD17B, HOMER2, GJA1, RBKS, XG, NEGR1, IMPDH1, PNRC1, CLNK, AGMO, PAN3, BTAF1, PEX14, AP2B1, RNLS, TESPA1, SPON2, CCT6B, HAAO, TBC1D15, TRIO, PEX12, RAB21, TPSAB1, RTL3, CDK6, MAP3K1, KLRF2, TENT5A, F2RL2, MYB, GPSM2, NAA11, FGFBP3, DNAH14, HOXA10, RNASEH2B, RNF125, PDE8A, IQCJ-SCHIP1, FNDC3A, CTBP1, FLT3, PDGFC, GUCY1A1, ANKRD28, C1orf21, KLRF1, NRXN3, HOXA6, CREB3L2, NDST3, PCLAF, ARSB, PROM1, METTL2B, WT1, TRPS1, CPLANE1, GFI1, MSI2, SLC35G2, CHMP6, SLFN14, PIK3R1, RUNX1, ITPRID2, SRD5A3, PRIMPOL, MFSD6, NAA16, DENND1B, HOXA11, RELL1, TNPO1, C9orf85, TRIP4, MLNR, MBL2, IGF2BP2, FNBP1, AGR3, TPSG1, CASP12, TCF4, GLMN, HNRNPA3, CNTRL, SPTBN1, CD47, ANKFN1, RPTOR, MAP3K5, AFF1, BIRC6, ST8SIA4, SELE, FTO, KCNJ15, PPP6R3, TBC1D2B, VMP1, TCP11, AKNAD1, SLC14A2, INPP5F, CDADC1, HGF, HOXA3, RALA, HOXA5, ZNRF1, SRSF12, GPRIN3, BCL11A, FNIP1, SCHIP1, FRY, TSLIG3A, MACROH2A1, CYREN, AFG1L, RAPGEF6, TOGARAM2, TTC27, ATXN7, RNF138, TMEM140, TFEC, SAXO6, CLEC2B, TPSD1, CENPU, HILPDA, GOLPH3, INPP4B, GRB2, UBASH3B, FTCDNL1, SUDS3, LBR, SLC14A1, RUNX2, SLX4IP, INO80D, SV2C, FLRT2, HOXA2, MAP7, DCK, MAMDC2, SPART, PLCB1, MRPL57, RNF24, S1PR1, KCNJ6, IL12A, NEUROD4, PTEN, PSMD6, HOXA13, HOXA9, ERG, UEVLD, SLC39A10, POLR1F, CD96, BCL2, RASGRP3, ARID1B, ST3GAL3, GPR174, ARHGAP15, CASP3, ACSM3, NCK1, PLD1, SLC25A19, HIVEP2, VAV3, MOB1B, TPSB2, CYSLTR2, CCNA1, AHI1, SLITRK1, ZNF830, RGS18, SH2D7, FAM133B
Column: advancesADV2020003737-suppl5.xlsx-MSigDB_PCORR_LOW-Unnamed_1
Caption: Click here for additional data file

Genes (122): NFIL3, SNN, ENDOD1, CCND2, IRF1, HSH2D, SEL1L3, MERTK, CHI3L1, STAR, DNAJC5B, SCIMP, LSP1, HBEGF, SOX4, TGM5, UBASH3B, F3, DSC2, CD1D, ERAP2, RAB20, SLC5A3, ITGB7, IL10RA, SMOX, SEMA4C, AKR1C3, RNF122, PALLD, THBD, CCDC186, C9orf72, APOC1, CD38, NRIP1, NCOA3, SMG6, SEMA6B, ELOVL6, SOAT1, LRG1, ARHGEF3, CYRIA, AGO1, SOCS3, ICAM1, CCR5, PADI2, MLXIPL, P2RY13, CAMKK1, MAFB, RHOU, HIPK2, GFOD1, GNG2, ADGRG5, ITPR2, PLEKHO1, PRAM1, BPI, CCR1, TBL2, IL31RA, THBS1, ADD3, DHRS3, SORL1, SMAD3, RUNX2, MAN1A1, NMUR1, GAS7, NCF1, ARHGAP12, CXCR2, ICOSLG, HLA-DQA2, SLC2A5, EIF1B, SLC37A2, HIC1, DOCK5, ITGAE, PXN, RHOBTB3, SLA, TP53INP1, ZNF117, ITGA6, BHLHE40, PDLIM5, ARHGAP44, FAM117A, HLA-DMB, TGM2, PTGS1, CADM1, B3GNT8, HLA-DMA, ITGAX, GALM, PDLIM1, PLAAT4, WARS1, SERINC2, CCDC71L, CYP27A1, TTLL4, CD36, SAGE1, SLC12A4, HLA-DQA1, B3GALNT1, CD300LB, SAMHD1, APBB1IP, CD93, CD244, PLIN5, FYTTD1
Column: advancesADV2020003737-suppl6.xlsx-Tami_Upregulated_DEG-Gene_ID
Caption: Click here for additional data file

Genes (44): HMGCS1, CD82, GAL, IL1RN, CCNA1, TNFSF13, VCAN, CTSG, DHRS9, S100A12, TGFBI, KCNA3, KCNE5, SLC11A1, BEX1, S100A9, GATA2, S1PR3, HGF, KCNN4, CKAP4, CST7, S100A8, NRGN, PNPLA2, CLEC5A, PKIB, C3AR1, FOS, OTULINL, SERPINB2, FUT7, PLXND1, VIM, CITED4, IRS2, TMT1B, ZBTB7B, VAT1L, EGR1, CLEC7A, CLU, ELANE, PLBD1
Column: advancesADV2020003737-suppl6.xlsx-Tami_Downregulated_DEG-Gene_ID
Caption: Click here for additional data file

Genes (995): GSK3A, FMNL3, CTC1, MPO, BCOR, SPATA32, MPIG6B, CSF2RB, STX10, SUDS3, SH3BGRL3, FUT4, MIOX, EYA3, PWP2, GGA3, CISD3, KLF7, RARA, KDM4C, LARP1, KLHDC7B, ELMO1, FOSL2, HOXB2, SSH2, ST3GAL2, SAPCD1, TTYH1, PCGF2, CLEC1A, GYS1, PSMC3, SLC25A19, BABAM2, SPAG6, BAX, PRR7, TAS2R38, CTSE, TMSB4X, ATN1, TMBIM1, PIK3R1, ITGA5, NLRP6, GTF2A2, KMT5A, HTR1F, XBP1, ORAI2, HOMER3, CD300LB, GFI1, DDX39A, PRKAR1B, PNMA1, CBARP, RPS9, ATG16L2, CHD3, PRCC, SARAF, RHOF, NUTM1, BICRAL, ANKRD44, ATP2C1, CEACAM21, IFI16, IFITM2, PBX2, METTL25B, H1-6, SAXO6, UQCRHL, AHR, RNF216, IZUMO4, PRDX2, BRD2, ARAP1, HMCES, TYROBP, TNFRSF1A, ZMIZ1, SBNO1, EIF4H, NUP98, ERLIN1, BCKDK, SMCHD1, CIB3, RTBDN, AMN1, KCNK4, PRSS1, SLC38A10, DHH, USP4, KLRF1, ARHGEF2, ADORA3, FAM9C, ERLIN2, SIRT3, ANKRD28, SLA, ATOH8, SUPT5H, ID2, CTU1, ERP27, FTL, HOXA11, HLA-E, RSPH3, PLEKHG2, TRDMT1, HOXA7, TEF, SPEN, PIGL, TEC, CD47, HLA-DMB, CLCN1, SMIM3, IRAK3, MED29, SPMIP3, CORO6, PRKACB, LILRA6, DUSP10, ARRDC2, CMTM1, FPR1, PGD, GSG1, HCST, LTBR, EGFL8, IFNGR1, IKZF1, FMNL1, RFX1, STXBP5, MYLK4, TPM4, QPRT, PPP1R18, USP20, INHBC, PLA2G7, FUS, EFNA4, CBX5, MLLT10, PTTG1, AGPAT1, CFLAR, LCP1, BCL6B, ZNF804A, GLDC, CFL1, NRM, RTN4, BORCS6, PPP6R1, MAPK1, SNX32, HECW2, ENSA, SLC11A1, NFIX, SELENOH, PDE4C, RHOG, ARHGAP26, COTL1, KRR1, FNBP1, ADAM15, HLA-DOA, GPX1, ATP8B4, DEF6, FNDC3B, RGS18, MMRN1, LCP2, GPR18, TRMT112, LSM4, RPS16, ISG20L2, POLR2J, TOB2, CHUK, CATIP, LRWD1, HOXA4, HNRNPA1, GNAQ, SPTLC2, SLC16A3, ZNF689, ARHGDIB, TYMP, H2AC7, LAT2, LENEP, ANKS1A, IFT56, CLEC2B, PLEK, ATAT1, LILRB5, VMP1, PRR19, ZNF703, LENG1, MRPS7, FAM219B, CTNND1, MRPS18B, WRNIP1, PLPP7, GNA12, SLAMF9, FPGS, VPS26A, MBP, SLC25A45, KCNAB2, SNX5, PAFAH1B3, CALM1, TMEM145, H2AC6, TNRC18, PHF20, THEMIS2, CLEC9A, ZNF445, HOXA10, FOLR3, TXNIP, FRY, CDK9, MRPS10, LILRB3, IQSEC1, JARID2, NPHS1, GIMAP4, ADAMTS10, VIM, KLF9, NFS1, KLRF2, CAB39, MTA2, ZC3H4, BRSK1, APOLD1, LYL1, EPHB6, RHOA, NUCB1, IQCN, CPLX3, SMAP2, ITGA4, CROCC, GSTK1, MGAM, GIMAP7, MLLT6, HOXA9, PIM1, ARHGAP9, ENG, PRSS8, STARD13, CYRIA, ACTG1, CPT1A, FBXO45, HOOK2, BTBD18, ITM2C, CIC, SENP6, ORM1, C5orf58, F12, ANKDD1A, CLEC5A, LRFN3, HSPBP1, DYNLT3, FHL3, PCNX1, PTPRC, BNIP2, ERG, ATP23, KLF16, GNA15, HSH2D, BTN3A3, SUPT4H1, COPG1, SNRNP27, TMEM86B, MFSD1, SLC34A1, DMXL2, SCAMP4, HRH1, CD52, MSH5, AMD1, TUT1, MAT2B, SPOP, HOXB9, FAM174C, PLAC8, SERPINB9, MXD1, CYBB, NOTCH4, AHI1, HOXB3, MOB3A, LYST, DNAJB6, XCR1, CEP170, LMO2, PVALB, ABHD17A, SSH3, IER2, FYB1, IL22RA2, MEF2D, LMAN1L, SGSM3, DIAPH1, MGME1, LMF2, COPE, AMZ1, SIN3A, BMI1, RTL3, KHDC4, GRK6, H4C5, KDM8, SMPDL3B, CCDC57, CLCN7, TGIF1, CYB5D1, EFEMP2, WASF2, AKAP13, PGGHG, FAM32A, LY6G6D, ZNF365, CXCR4, EPB41, UBA7, RNASEH2A, PAF1, KLF6, CRADD, STK17A, GNLY, LAIR1, GCNT1, CASP8, SCO2, OR9A4, ESYT2, KAT7, CORT, MYO1F, CCR2, HOXB8, CDC42SE2, FCSK, GET3, LGMN, TLR8, ARID1A, EMG1, PRSS53, C11orf97, LY6G6F, TMEM65, PROK2, ZFP36L2, DYNC2I1, JAML, DDX3X, MPEG1, TRIM8, IP6K1, NUDCD2, MUS81, AKT3, HAVCR1, ATP8B3, ARL6IP5, FAM117A, SLC27A2, FPR2, PSMD13, TRA2B, LPXN, ARHGAP25, INPP5D, PANX2, RHEX, PLEKHG6, SPN, LY86, CASP10, GPR3, PGPEP1, APBB1IP, CPT1B, KCNJ15, SRCAP, RASSF2, SUSD2, CDKN1B, RPS6KA1, MYBPC3, ZFP36L1, ANKRD34A, NSMCE1, H2BC7, LY6G6C, PRRT1, CIMAP1B, PCNA, H2BC4, RNASEK, PRSS2, HACD1, SKIDA1, TG, PRDM8, CYP1A2, ANKRD49, P2RX7, SPIDR, MCFD2, ALOX12, ESRRA, GATD3, FAM78A, TTC7A, E2F3, GLIPR1, HNRNPA2B1, SYCE3, EPOP, WDR53, NANOS3, OMG, LRRC23, PRSS36, UTP11, HDAC3, TMC4, DHDH, KMT2E, ETS2, ITGB2, MBD6, SERPINB1, FNTB, HOXB5, S1PR4, GM2A, HEMGN, CIRBP, CRABP2, NUDT22, BAD, MARCHF1, IRAG2, PLCB3, CLEC2D, RFX2, DDAH2, SSR2, CYTIP, KLF13, KDM6B, PRKCQ, NSMAF, ADD3, ABHD16A, CD53, ARHGAP18, MACROH2A1, NF1, MIF4GD, LYN, AP1M1, ARID1B, C6orf62, PLA2G1B, UBC, SNCA, MIDEAS, RHEBL1, HOXB6, LMOD3, TULP2, CIAO1, ZEB2, PDCD4, CKLF, ANTXR2, BAZ1A, MAST1, KMT2D, TRIR, CSK, TMBIM4, LLPH, PRKRIP1, NFE2, DAD1, VCAN, MKNK2, DOCK10, SLC22A5, H1-4, TUBB, TSPOAP1, RASGRP3, TMEM230, ADAT3, CDK6, ENO2, LPO, AZIN1, STAT5B, MEP1A, ARTN, ZBTB16, COMMD3, MEF2C, RNF5, SDE2, TELO2, UBXN11, HLA-A, KCP, SUCNR1, ATP6V0D1, EPC1, SCNN1A, STN1, ERF, GPR137, ZFP36, SCARB1, CATSPERZ, EEF1G, H4C4, AK1, MED7, USP3, PRR3, DTX4, IL27RA, SNRNP200, HAAO, GNA11, CYP1A1, CHD2, TGFBR2, SLC39A13, INHBE, RIPOR1, TBCC, DDIT3, MSN, STIM1, ROMO1, IRF2BP2, POLR3GL, SDCCAG8, HLA-DMA, C12orf57, BAALC, STARD7, SIGLEC7, PDE4B, BTG1, MOV10L1, MYO18A, PPP1R14B, MAFB, MPZL3, ATG7, ARRDC3, HOXA5, HMMR, PDE6H, CDKN2C, ERI3, CCDC85B, ANGPT1, KLHL36, AKNA, LRTM2, NAA38, PRKCH, MKS1, HOXA13, SETD1B, CEP85, BMF, JUND, CDH23, BAZ2B, NPHP4, DLGAP1, CD300C, EFNA2, GPR84, TNS3, SFTPB, FOS, ST3GAL1, C10orf105, FLAD1, CCDC69, PICALM, SPI1, PPARD, DCST2, PBXIP1, FIBP, VAV3, NUMA1, STK11, ANKRD13D, PTAFR, VSIG4, HJV, GPR174, TMEM88, LILRA4, KLF3, IRF1, TAGLN2, TMF1, PPIF, GPR183, C1orf162, GNL1, ASPRV1, COPZ1, LIMS1, NCOA4, UCN3, UBA3, ST3GAL3, RHOH, DNAJC5B, VWF, DCTN4, SEC22B, ORM2, FGD4, GSDMC, TMEM139, CENPS, JMJD1C, HDGF, SRGN, CACNA2D4, TK2, PGAP2, DNAJC4, TEX44, PODNL1, FCHSD1, BTN2A1, STARD10, ANXA6, ELF1, SLC12A6, PRDX5, BAHCC1, ADGRE5, MBOAT4, FBRS, SLC39A10, LIX1L, HOXB4, PLEKHO2, SOCS3, TMEM127, RUVBL2, PBX3, CABCOCO1, TRNAU1AP, STAT3, ZSWIM4, DHX16, VWA7, SAMSN1, KLRB1, CASP2, AGRP, GPR19, SERPINB6, WIPF1, FOXP1, PDE4DIP, KIRREL2, SLC35B1, PENK, ZC3HAV1, PRKAG1, CHKB, CD82, CDC6, JUNB, MPI, MSMB, CAPRIN1, CNTF, VSIR, GSE1, DCST1, SELENOO, MYB, WBP4, C2, DUSP6, ZNF385A, ZNF526, BMP10, ST8SIA4, CCDC154, GAB2, ZBTB7B, RGCC, EVI2A, LMBR1L, LRTOMT, SHOC2, F2RL1, PTPRH, ANXA2R, CELF5, TRERF1, PGS1, SIGLEC9, TSEN34, LAMTOR1, APLP1, ZBED5, SLC38A2, REXO1, BTN1A1, BTG2, COL14A1, ABCF1, H3-5, VEGFB, SUPT3H, GGT5, GPSM3, TLR2, ATP5F1D, HYCC2, KAT8, NRROS, RPS14, DCANP1, GLI1, TAGAP, MDC1, MCL1, ISM2, H2BC5, IL1RAP, DBN1, DNAJB12, BHLHE40, NCAPH2, FKBP2, FRMD8, PIWIL4, CLEC12B, MAX, HOXB1, CDHR4, RXFP4, FPR3, CHD9, PLEKHA4, PYGO2, SF3A3, CCDC117, S100Z, OR10H5, BACC1, PFAS, IGSF9, DYRK1A, PLEKHO1, IFITM1, ARID2, MBOAT7, PPT2, KRAS, RCC1, PHB2, POU3F1, RBKS, PPP1R10, PNKD, TIFAB, PPP3R1, STAM, CBX3, C2orf42, INKA1, PXN, ANP32A, PTPN6, PTPN2, RUNX2, HSD17B14, NFE2L3, ALKBH4, SLC16A11, H2BC6, PPM1F, DDX49, FOSL1, TRMT1, DCAF15, TBC1D5, H3C4, PSMA6, RUNX1, NDUFB3, AVPR1B, RELL2, LHB, NQO2, SCAMP2, INPP5B, TMEM107, MARS1, MRTFA, PLPBP, AURKB, HOXA6, PTTG1IP, CNRIP1, NCLN, HAVCR2, RFC2, SLC16A13, ZNF521, RAB8A, RAB3C, TCP11, NACC1, UBAC2, CD44, EVL, SDCBP, ZMYND8, HOXB7, TRABD, LEPROTL1, RBM39, EIF4E3, SHC1, IRF5, NEU2, GJD3, GRK2, ZNF217, ARL4D, CD69, AGER, SCYL1, C6orf136, TRAIP, PRR14, MYH9, RBPJ, TFB2M, MACC1, MPZL2, MBNL1, MACF1, PSMB3, SATB1, SLU7, TAOK3, ANKRD66, TASL, NOP10, FAAP100, ANP32B, CKS1B, RFX3, RLN3, HOXA2, COA1, BBIP1, CD164L2, STAT5A, CNST, EVI2B, BEST2, CTSW, NFKBID, RPA2, CD74, LPCAT4, LARP4B, CDS2, PTMA, FAM133B, ETV6, RNF220, DDIT4, UQCC4, MEIS1, C9orf78, SOCS2, ZFP91, MRE11, DEDD2, TOP3B, TRPT1, RBM8A, OGDH, GPR27, STK17B, CELF2, CHST11, PPP1R15A, SIRT4, CLIC1, PFN3, CYP1B1, PTX4, MIDN, ZNF76, SAE1, VKORC1, CORO1A, IFITM5, FAF1, CENPS-CORT, FSCN2, NCF4, CNBP, MRPL24, PKN1, CFAP45, NABP1, GRB2, AHNAK, HOXA3, NRDE2, ANAPC15, PRPF40B
Column: advancesADV2020003737-suppl4.xlsx-MSigDB_CORE_FASE_Gene_Sets-Unnamed_1
Caption: Click here for additional data file

Paper: PMC9153032
